Paper: PMC11490606
Source: Rummagene, which extracts columns of genes from supplementary tables. Genes are given as human symbols even where the study used another organism, and not in the table's order.

Column: 41598_2024_Article_75183.nxml-Table_2-Gene
Genes (7): TNF GAPDH BCL2 IL10 IL6 TP53 STAT3
